Paper: PMC10045807
Source: Rummagene, which extracts columns of genes from supplementary tables. Genes are given as human symbols even where the study used another organism, and not in the table's order.

Column: biomedicines-11-00873.nxml--Gene
Caption: SLC2A1, REXO2, CYBA, SOAT1, TFDP1, and LYZ, were selected using SVM (Figure 6C and **Table 2**)  Eight candidate genes (RNASET2, PNP, SLC2A1, REXO2, CYBA, SOAT1, TFDP1, and LYZ) screened via Support Vector Machine (SVM)RNASET2PNPSLC2A1REXO2CYBASOAT1TFDP1LYZ
Genes (7): DLD, GAPDH, LIPT1, MTF1, PDHB, PNP, SLC2A1

Column: biomedicines-11-00873.nxml--Feature_Name
Genes (8): CYBA, LYZ, PNP, REXO2, RNASET2, SLC2A1, SOAT1, TFDP1
